Paper: PMC5956148
Source: Rummagene, which extracts columns of genes from supplementary tables. Genes are given as human symbols even where the study used another organism, and not in the table's order.

Column: mSphere.00065-18.nxml--Cytokine_showing_the_following_level_above_the_control_level
Caption: **Table 2**  Cytokines released in response to stimulation with the coccidioidal antigen preparation T27K based on their average fold level above the unstimulated control samples5- to 10-fold (n = 4)IL-5MIGMIP-1αVEGF
Genes (10): CCL2, CXCL10, EGF, HGF, IL10, IL15, IL17A, IL4, IL6, IL7
